Gene lists read by software from the paper's tables and supplementary files (Rummagene). Names were converted to human gene symbols, whatever the organism studied; row order is not kept.

Genes (34): CD7 STAT6 GATA3 CD68 CCR8 ICOS TGFBR2 CTLA4 CD19 CCR3 CXCR5 CCR10 CD8B CD86 CD1C MRC1 CD274 FOXP3 CD14 CD38 NOS2 IRF4 SPI1 CD8A MPO XCL1 KIR3DL1 PDCD1 BCL6 IL12RB2 HLA-G AHR CD80 ARG1
Column: jtd-17-01-109.nxml-Table_4-Gene_markers

Genes (19): PDP1 ME2 GAPDH PKM LDHA ENO1 ENO2 SLC2A1 BPGM HK1 GPI ALDOA PGK1 PCK1 PFKL ENO3 PFKP LDHB PGAM5
Column: jtd-17-01-109.nxml-Table_5-Gene_marker

Genes (6): HK1 GAPDH LDHB SLC2A1 PKM PDP1
Column: jtd-17-01-109.nxml-Table_6-Gene_markers

Paper: PMC11833596
